Gene lists read by software from the paper's tables and supplementary files (Rummagene). Names were converted to human gene symbols, whatever the organism studied; row order is not kept.

Genes (5): MERTK, CERKL, USH2A, CRB1, ABCA4
Column: medsci-14-00024.nxml-Table_1-Gene

Paper: PMC12821659
